Paper: PMC3377113
Source: Rummagene, which extracts columns of genes from supplementary tables. Genes are given as human symbols even where the study used another organism, and not in the table's order.

Column: emmm0003-0713.nxml--Chemokine_s
Caption: Inc. as anti-HIV agent and the CXCR3-specific MDX-1100 (Bristol-Myers-Squibb) for treatment of rheumatoid arthritis (**Table 2**)  Chemokine–receptor antagonists with therapeutic potential for cardiovascular diseaseCCR5/CXCR3CXCR3CXCR2CCR2CXCL8CCL2CCR5CXCR4CCR1, -5CCL5ChemokinescChemokinesdChemokineseCCL5/CXCL4fCCL17
Genes (6): CXCL1, CCL2, CXCL16, CCL5, CCL17, CCL20

Column: emmm0003-0713.nxml--Receptor_s
Genes (9): CCR1, CCR4, CCR6, CXCR3, CCR2, CXCR6, CCR5, CCR7, CXCR2

Column: emmm0003-0713.nxml--Target
Genes (9): CCL17, CXCL8, CXCR2, CCL2, CXCR4, CCR5, CCR2, CXCR3, CCL5
